Paper: PMC10064544
Gene lists read by software from the paper's tables and supplementary files (Rummagene). Names were converted to human gene symbols, whatever the organism studied; row order is not kept.

Column: 12967_2023_4065_MOESM2_ESM.docx-0-COL1A1
Caption: expression of the housekeeping gene GAPDH. The primer sequences are listed in Additional file **2**  Additional file 2. The primer sequences for qRT-PCR
Genes (18): POU2F2, RFX8, ARID5B, SOX4, TCF19, TSC22D3, ACTA2, ETV4, GAPDH, COL1A1, MMP1, ID2, COL3A1, MYBL2, MAFB, MEF2C, MYC, IRX5
